Paper: PMC3443058
Source: Rummagene, which extracts columns of genes from supplementary tables. Genes are given as human symbols even where the study used another organism, and not in the table's order.

Column: 1755-8794-5-35-S5.xls-Figure_5-500_Most_Variable_Genes
Caption: and mapped to Ensembl gene sequences using a composite list comprising mappings from reMOAT [3**5**]  Additional file 5Excel workbook with lists of the overlapping Ensembl gene identifier agreement for reMOAT, BLAST and BioMART; Lists of significant differentially expressed genes from SAM analysis; List of the 500 most variable genes from Figure5  Click here for file
Genes (485): A2M, ABCA8, ACKR3, ACOX2, ACP5, ACSL1, ACTA2, ACTG2, ADAMDEC1, ADH1B, ADIPOQ, ADIRF, ADM, AEBP1, AGL, AGR2, AGTR1, AKR1C2, AKR1C3, AKR7A3, ALCAM, ALDH3B2, ALOX15B, ALOX5AP, AMIGO2, ANO1, ANPEP, ANXA1, ANXA3, ANXA9, APOC1, APOD, AR, ASPM, ASPN, ASS1, ATP1B1, AZGP1, BAMBI, BBOX1, BGN, BIK, BIRC3, BMPR1B, BST2, C1QA, C1QB, C1S, C1orf115, C3, CA12, CA2, CALML5, CAMK2N1, CCL19, CCL2, CCL8, CCN2, CCN5, CCNB2, CCND1, CD2, CD36, CD3D, CD48, CD52, CDC20, CDH1, CDH11, CDH3, CDK1, CDKN3, CEACAM5, CELSR2, CEP15, CFD, CGA, CHAD, CHI3L1, CHI3L2, CHPT1, CILP, CKB, CLCA2, CLDN3, CLDN8, CLGN, CLIC3, CLSTN2, CLU, CNTNAP2, COL10A1, COL11A1, COL1A1, COL1A2, COL2A1, COL3A1, COL4A5, COL5A1, COL5A2, COL6A2, COL6A3, COL9A3, COMP, COX6C, CP, CPA3, CPB1, CPE, CRABP1, CRABP2, CRIP1, CRISP3, CRISPLD2, CRYAB, CRYBG1, CSN3, CSRP2, CST1, CSTA, CTSC, CTSK, CX3CR1, CXADR, CXCL10, CXCL11, CXCL13, CXCL14, CXCL9, CYB5A, CYBRD1, CYP1B1, CYP4B1, DCN, DCPH1, DEFB1, DENND1B, DHCR24, DHRS2, DIO1, DKK1, DLK1, DNAJC12, DPT, DUSP4, ECM1, EEF1A2, EFEMP1, EFHD1, EGR1, EHF, ELAPOR1, ELF5, EN1, ENO2, ENPP2, EPCAM, ERAP2, ERBB2, ERBB4, ESR1, EVA1B, EVL, F13A1, FABP4, FABP7, FADS2, FAP, FAT1, FBN1, FBN2, FBP1, FGB, FGG, FHL2, FKBP5, FLRT3, FMO2, FMOD, FOS, FOSB, FOXA1, G0S2, GABRP, GALNT6, GASK1B, GATA3, GBP1, GFRA1, GGH, GHR, GJA1, GLA, GOLGA8A, GPRC5A, GRB14, GRB7, GREM1, GRIA2, GRP, GSDMB, GSTM3, GSTP1, GZMA, GZMB, GZMK, H1-2, H2AC6, H2BC12, H2BC21, H2BC5, H3C4, H4C8, HERC5, HERC6, HLA-A, HLA-DQA1, HLA-DRA, HMGCS2, HOXB2, HOXB6, HOXC10, HPGD, HSPA2, HSPB8, HTRA1, IDO1, IER3, IFI27, IFI44, IFI44L, IFI6, IFIH1, IFIT1, IFIT3, IFITM1, IGF1R, IGF2, IGFBP2, IGFBP4, IL17RB, IL32, IMPA2, INHBB, INPP4B, ISG15, ISG20, ISOC1, ITM2A, JCHAIN, KCNE4, KCNK1, KCNK15, KIT, KLK11, KRT14, KRT15, KRT16, KRT19, KRT23, KRT5, KRT6B, KRT7, KRT81, KYNU, LAMA3, LAMB3, LAMP3, LAPTM4B, LBP, LCN2, LDHB, LGALS3BP, LOXL1, LPL, LRP2, LRRC15, LRRC17, LTF, LUM, LYZ, MAOB, MATN2, MDK, MEST, MFAP2, MFAP5, MGP, MLPH, MMP1, MMP13, MMP2, MMP3, MMP7, MMP9, MRPS30, MSLN, MT1G, MUC1, MUC6, MX1, MXRA5, MYBL1, MYBPC1, MYC, MYH11, MZB1, NAT1, NAV2, NDP, NDRG1, NELL2, NETO2, NFIB, NHERF1, NIBAN1, NKAIN1, NLRP2, NME5, NPY1R, NQO1, NR4A2, NRIP1, NRIP3, NTS, NUCB2, OAS1, OGN, OLFM4, PAPSS2, PCP4, PDCD4, PDGFRL, PDZK1IP1, PERP, PFKP, PGAP3, PHGDH, PIEZO2, PIP, PLA2G10, PLA2G2A, PLAAT3, PLAAT4, PLAC8, PLAT, PLAU, PLK2, PLOD2, PLPP2, PMAIP1, PNMA8A, PNMT, PON3, POSTN, POU2AF1, PPP1R3C, PRAME, PRC1, PRKACB, PRKAR2B, PRSS23, PRSS8, PSD3, PTGDS, PTHLH, PTN, PTPRK, PVALB, PXDN, PYCARD, RAB11FIP1, RAB31, RAB38, RAI2, RAMP1, RARRES1, RARRES2, RASGRP1, RBP1, REEP1, RGS2, RGS5, RHOBTB3, RHOH, RNASE1, RND3, RRM2, RSAD2, RTN1, S100A1, S100A14, S100A2, S100A8, S100A9, S100P, SCGB1D2, SCGB2A1, SCGB2A2, SCRG1, SCUBE2, SDC1, SELENBP1, SERHL2, SERPINA1, SERPINA3, SERPINA5, SERPINA6, SERPINB5, SERPINE2, SERPINI1, SFRP1, SGCE, SH3BGRL, SIAH2, SLC16A6, SLC19A2, SLC1A1, SLC26A3, SLC2A10, SLC39A6, SLC44A4, SLC7A5, SLPI, SORBS2, SOX11, SOX9, SPOCK1, SPP1, SRPX, ST6GALNAC2, STAT1, STC1, STC2, SULF1, SYBU, SYT17, TAGLN, TBX3, TCIM, TCN1, TDO2, TF, TFAP2B, TFF1, TFF3, TFPI2, TGFBR3, THBS2, THBS4, TIMP3, TM4SF1, TMC5, TMEM45A, TMEM47, TMPRSS3, TMSB15A, TNC, TNFRSF17, TNFSF10, TNNT1, TOP2A, TOX3, TPD52L1, TPSAB1, TRH, TSPAN1, TSPAN8, TYMS, UBE2C, UCHL1, UGCG, UGDH, UGT2B4, VAV3, VCAM1, VCAN, VGLL1, VTCN1, WFDC2, WIF1, WLS, XBP1, ZIC1, ZNF652
